Paper: PMC10641752
Gene lists read by software from the paper's tables and supplementary files (Rummagene). Names were converted to human gene symbols, whatever the organism studied; row order is not kept.

Column: mmc2.xlsx-Sheet_1-Unnamed_1; mmc3.xlsx-batch-adjusted-Unnamed_1; mmc3.xlsx-non-adjusted-symbol
Caption: detail by transcriptomic profiling (Figures 1A–1D). Based on the differentially expressed genes (Figure 1A; **Table S1**)  Table S1. Testing results for significant (FDR <0.05 & |Log2 FC| > 1) differentially expressed genes from human iMG
Genes (824): NMRK2 TIMP3 ACSS3 ZNF829 CHST8 RASD2 CHN2 MANSC1 GPA33 PI16 TMEM119 CPB1 SLC22A16 GPR55 TFPI2 HES2 ZFYVE9 KCNJ5 SLC38A5 CACNA2D3 ZNF248 ZFP37 HOXA1 NECTIN4 SVIL ZNF506 OLIG1 ANGPT2 CAPN2 RIPOR2 CST6 SEZ6L2 IL1R1 KCNH4 ZNF704 FCGR2C AMIGO2 PXYLP1 CYP19A1 PRR15 RHBDF1 TRPV4 MYO16 SLAMF6 ALG10B IRAK4 MAPK13 OSBP2 FST CXCL1 CASP5 FLNA BCL2A1 ADAM12 NT5E ADD2 IL22RA2 RBP7 PSTPIP1 FAIM FCGR3A SACK1G SLC16A10 NEURL1B SMPD3 GFOD1 ZNF285 ITGA3 ECM1 NUPR1 HBD SERINC2 SH3D19 SDC1 TMEM176B TNFRSF9 TMEM8B WWTR1 PLCE1 FCGR2B APOE FPGT LMNA ZNF559 RETREG1 MNDA FAS FCER1A PLTP BGN CDH11 DIPK1A SALL4 ADAM23 ULBP2 SLAMF9 ANKRD55 KALRN BEAN1 PTPRF IL3RA FOXC1 CSF1 GOLGA7B TRPV2 ZNF880 ZC3H12A EFHC2 CLEC9A TGM5 COX6A2 WHRN DGKI IL27RA ZNF799 COL23A1 ALDH1A3 SULF2 DENND2C ASB2 SYTL3 TMEM45A MAMLD1 DCHS1 TIE1 FUT1 NCAM1 CLEC17A AXIN2 CECR2 NPFFR1 C1orf115 HPGD ERICH3 TPRG1 ZNF528 PPP2R3A MOCOS TRDN ZBTB7C IL2RG ADGRG3 CRIM1 PPIC PRTFDC1 BIN1 DDIT4L CHRNA1 CHST7 INKA1 PEG10 ACOT2 MREG PLCXD2 SHC2 TNFSF9 MARCO NPTXR TXNRD2 RASL11A TMEM71 GREB1 P2RX1 GABRA3 TIGD4 PXN GLT1D1 VNN1 LAMP5 GPX3 REN SYNE2 SLC5A3 DTX3 DCSTAMP PYHIN1 TNIK PTK7 KRT18 P2RY10 GLIPR2 PCSK6 FEZ1 BCAM PLA2G4C TNFAIP3 CMBL ANGPT4 ADCY10 GPD1 ADAM8 PCBP3 KANK4 GBP1 RNF207 ASMTL TCF21 CENPK IL18R1 ACOT4 ACE CYP27A1 TMEM140 PIEZO2 C1S CCL22 SCIN COLEC12 PROM1 CSF2RA MCEMP1 EMP2 PNMA8B RAB3D TRIM54 IKZF3 AUTS2 ANTXR1 SORBS1 SLITRK4 LTA4H SLC28A3 LTBP2 SPARC MYO7A P2RY14 CBFA2T3 TNFRSF13C CXCL8 LAMB2 TRPC1 SMOC1 SLC6A16 PLPP3 SAMD5 SMIM3 NRCAM CELSR1 RYR1 SLAMF8 UTY HRH1 DUSP4 LAYN NPNT KIAA1671 TMPRSS4 S100A8 S100Z RASGRF1 CSTB FKBP10 SNX20 NTRK2 FLT1 JAK3 FBXL2 SHISA2 NBPF14 EHHADH SLC46A2 F3 CLCN1 CKAP4 EMILIN2 CD44 TMEM176A HOXB4 ARHGAP44 MMP12 IGFBP2 MCOLN3 PDE4D TRIM4 ABCC3 UTS2 RPS6KA2 GAL SLC47A1 TOGARAM2 GIMAP7 LYPD5 PARM1 FAT2 PTGIR ASPHD1 IL2RA PLD6 RAB13 ZNF883 ZNF568 PLAAT4 ZNF382 ITGA8 NRP2 MKRN3 ALK NRIP3 CDC42EP1 COL16A1 OLIG2 DPP4 NCKAP1 MMP8 MAN1A1 HSH2D SGMS2 SLC16A2 RBP1 AFAP1L1 MYO18B MYO1B VNN2 FZD4 MPP7 TUBB6 CEACAM1 ABCG2 MLPH PLAT EGFLAM TNFRSF11B FOLR1 PSD3 TRAF1 APBA2 SYCP2L CA2 EPB41L1 CLMP CDCP1 CAMP ADAMTSL2 TNS2 AKAP17A ABCB1 ADRA2B GPR153 PREX2 CCDC80 PLS3 NFKBIZ QPCT EBI3 TCN2 AHNAK2 LZTS1 BCL3 FPR1 ETS1 CD1A FRZB ACOX2 FRMD3 COL4A6 DBNDD1 PTPN13 CDH1 SELL FCRLB SVEP1 COL11A1 USP2 ADORA2B CFD NAV2 NID2 P4HA2 PTGDR2 RFX4 LIF DSP CYP27B1 CABP4 CHRNA6 WNT5B NCOR2 UGT2B17 BDKRB2 RAI14 ZNF77 ECE1 KCNF1 CES1 MANSC4 RTN4R MMP9 TBC1D15 SLPI CHMP4C AHNAK CD109 DRAXIN TLN2 APLN HP AP1M2 CNR2 CPNE7 RD3 RAB37 DAPK2 IRF4 GCHFR PITPNM3 IGFBP4 PDGFB GRN TMEM163 PRRG4 NYNRIN MAP1A SMARCD3 PHLDB1 NHSL2 RAPGEF3 NDFIP2 ZNF354C HSPA1A FNDC5 HRK SH3BP5 ACTL8 ALOX15B CCL7 FAM131B POPDC3 GBP4 TM4SF19 STEAP3 TSPAN10 GPR143 GBP2 JUP ENO2 CDHR1 TP73 ZNF283 GRB10 ZFP28 LONRF3 SIGLEC6 GUCY1A2 RGCC CDKN2B MYL9 TEX14 TFPI CDH26 RNF144A ISM1 ANPEP CLDN1 TMTC1 ANXA6 NLRP12 APOA1 OTUB2 MSC OCSTAMP TIPE3 MMP10 DIXDC1 HK3 BASP1 KHDRBS3 JCHAIN GPC3 EPN2 DAAM2 ADGRE1 CLEC12A CEBPZOS AVPI1 CD2 MORC1 NEXMIF VWA5A NFE2L3 LY9 SLC22A4 CNIH3 PERP PTPRS OPTN NPAS2 GATA4 OVOL1 PLXNA2 NEB KEL FN1 SEMA3A CLEC10A SSTR2 TLR3 CLSTN3 SLC2A6 SLC15A1 NDRG4 RAG1 NOD2 FAM149A ADCY1 TNFRSF11A S100A10 ZNF132 CXCR5 TTC39B NTRK3 SLIT3 GRIP2 DRAM1 AFAP1 QNG1 HAMP RET PAQR6 CD163L1 ADTRP LGMN CD7 LACC1 TNF LANCL3 GALNT12 LOXL1 NID1 CEP70 ANK3 SOCS3 RGL3 EDNRB IGDCC3 SYDE1 FPGT-TNNI3K ADARB1 LDB2 CHIT1 ATG9B EDA2R ME3 DMD TGM2 FBN2 LAMB1 PTPRM TRHDE IRS1 CCL20 ALPK3 ADAMTS10 CBR3 KCNN4 CD22 RAMP3 ATOH8 CHI3L1 ANK2 TJP3 SLC18A2 ADAMTS15 STK32C ERC2 TEK UBXN10 PDE3B CPM MEIOC DES FAM20A FAT1 KBTBD11 GEM AOC1 ANXA3 BTLA KIF26B KCP BMP7 ARHGAP10 CDCA7 TLDC2 MGST1 ARRDC5 RAMP2 TRIM55 TMEM106B PLEKHA7 DLL4 LOXL4 TNFSF18 EFNB2 SLC4A10 DLC1 TMEM45B FRY HCAR3 SUCNR1 NOTCH2 CYGB NDN RASL12 CD207 TREM1 IGSF3 EHD1 CTSF CP PRTG DYSF PRKAR2B RGS5 DOCK3 RAD54L ERAP2 NT5DC2 FHL2 SPON1 S100A12 P2RY2 JAML GJB2 PAPLN TVP23C ATP2B2 SLC17A7 NES LYZ ICOSLG TNFAIP6 TACSTD2 CAVIN1 TNFSF14 PCOLCE2 PXMP4 CCL1 PARD6G LAMB3 KRT79 SEMA3C ADGRD1 TIAM2 STOX2 LAG3 S1PR3 RBP4 ACYP2 VCL PRSS22 ALDH1A1 TEAD3 CXCL6 INAVA TDRD9 NECTIN3 RAMP1 HCST ENOX1 DHRS9 DNM3 PLEKHB1 DBI TDRD10 MELTF LSR ELAPOR2 ENTREP2 NRN1 ATP1A2 SHROOM4 PTPN21 MYLK EMP1 MTARC1 GUCY1A1 ZNF229 PTN XPNPEP2 TOX2 THBS1 SH3RF2 DAB2IP FUT7 PDE2A IGFL3 THSD4 ISG20 KANK1 TINCR ZBTB16 MRC1 TUBB4A TOP1MT ARAP3 MYO5C HS3ST2 TTC39A ALKAL1 ABLIM1 SH3PXD2B CDKN1C DNASE1L3 KLHL6 FAM81A LRRC32 EMILIN1 DBN1 PTGER2 ZNF726 ALS2CL COMT L1TD1 CD34 CTSK RND1 ZXDA FSTL4 CDS1 DGAT2 ZNF300 CCL18 MARCKSL1 ASAP2 PDGFRB ZNF785 PCDHA10 CYP17A1 SGCG SLC38A1 SEMA4G NKX3-2 ANGPTL2 RHPN1 HDGFL3 PCDHA4 CCL3 RASGRP2 ACOT1 SPATA18 RTL5 SPNS2 CLMN EYA2 HSPB7 CDK14 PPP1R1A APOL3 NLRC5 SH3RF3 PYGO1 CD6 APLP2 PUS7L SIRPB1 SLCO4A1 PYGL ADCY4 PLVAP BMERB1 CCN4 ZNF331 COL6A3 FAM50B SPATA12 MEGF6 TDRD3 BCAR1 MFSD6 PHLDA3 CORO6 IRX6 HOMER3 TSPOAP1 ACKR3 DOCK6 CLEC4F CCDC68 ITM2C RASAL1 TUSC1 SMPDL3B SNTB2 PKP2 DLG5 PDE3A OSM PDGFRA THBS3 FXYD6 ZNF469 SHC3 CD38 RXFP1 SLC4A8 MAST4 TMEM266 PMFBP1 MMP25 LGALSL AHRR ZNF44 SHE TP53I11 TBX20 SDK1 FLRT3 SAGE1 LYPD1 HAND1 TNFSF8 VWF SLC16A7 RAB36 SMAD3 GPR68 GDF15 GRAP SIX5 S100A16 ZFP82 CCL4 MEFV MTARC2

Column: mmc2.xlsx-Sheet_1-Unnamed_4; mmc3.xlsx-non-adjusted-ID
Genes (823): SMAD3 RTN4R PLCE1 FCER1A CDS1 NPFFR1 SLC17A7 ADAMTS10 ZBTB16 AMIGO2 JUP ALKAL1 CP HSPA1A PTK7 MAST4 CRIM1 MMP12 SMOC1 NLRP12 NEXMIF RNF207 CD1A VNN1 TMEM71 TEK ANXA6 CYP27A1 BCAR1 IL2RG IL2RA DLL4 S100A16 CHRNA6 BMERB1 PREX2 SEZ6L2 ISM1 SLC46A2 ECE1 ATP1A2 PLEKHB1 ACSS3 ITM2C TMEM45A CCDC80 QPCT CLEC9A SIRPB1 ADTRP ENOX1 NFE2L3 CD34 SLC16A7 SGMS2 P2RY10 TMPRSS4 IL18R1 TFPI2 SYTL3 ZNF132 PTPRS CDH11 ASAP2 PLXNA2 CD2 ABLIM1 COL16A1 KCNN4 MLPH EMILIN1 CKAP4 PYGL ZNF469 MYO16 TRIM55 SLC4A8 GRIP2 FXYD6 GABRA3 TMEM106B AOC1 TRDN ZC3H12A ADCY1 PUS7L IL22RA2 CD109 CCL3 PRTFDC1 RD3 MMP9 PLAT DLC1 SLC22A4 S100A10 TIE1 ITGA3 GJB2 CYP27B1 CSTB CYP19A1 SMARCD3 PLS3 F3 SAMD5 FLT1 EDA2R SIGLEC6 THSD4 S100A8 LGALSL CLEC10A HCST ALDH1A3 CNIH3 MRC1 RPS6KA2 MPP7 CD6 CCN4 RHPN1 ZNF829 INAVA ANK2 FST SALL4 ACOT2 ACOT1 CES1 ASMTL HP MANSC4 NID2 CDKN1C ICOSLG FPGT-TNNI3K ZNF726 PEG10 ACOX2 ERC2 ADAMTSL2 PRTG GIMAP7 DRAM1 COL6A3 PCDHA10 GCHFR LAMB3 RBP7 KBTBD11 GREB1 LAMB2 CD38 EDNRB SDK1 MMP10 GUCY1A1 IL27RA SYNE2 SPATA18 ARHGAP44 SVEP1 CTSF TRHDE NECTIN3 TMEM119 SLC38A1 SYDE1 SIX5 KCNF1 ZNF300 IGSF3 PXYLP1 SH3RF3 ZNF285 HAND1 ZNF331 MTARC1 PYHIN1 CHST8 TNFSF14 PLD6 PDGFRA OVOL1 IRX6 EPB41L1 LINC02798 PDE4D TP53I11 P2RY2 CLEC17A KIAA1671 L1TD1 SLC2A6 TRPV4 ALS2CL CDCA7 BEAN1 SELL DOCK6 TDRD3 CDH1 KRT79 KHDRBS3 FLNA ITGA8 CASP5 BCAM HS3ST2 FCRLB LTA4H PTPRF HSPB7 CLSTN3 RAB13 CPM MELTF PDGFB EMP1 CFD REN LRRC32 ECM1 ZNF229 PHLDB1 ZNF506 TEAD3 ZNF44 CD7 MEGF6 MEIOC RAB3D EYA2 FCGR3A GPR153 CHMP4C STEAP3 EMP2 WWTR1 SMIM3 RASL12 ZNF528 SACK1G RAB37 PTGDR2 ZNF77 DOCK3 LYPD5 ZNF883 ADAMTS15 MEFV SPATA12 SERINC2 PYGO1 NTRK2 TM4SF19 DMD ADORA2B SHISA2 DRAXIN FAM81A SLC47A1 LDB2 GBP1 ENTREP2 PTGIR S100Z SEMA3A IGFL3 ATG9B STK32C ZFP28 JAML RNF144A MOCOS SULF2 GPR143 RTL5 TRIM54 ALK ASPHD1 ARHGAP10 TGM2 NECTIN4 TLN2 ZBTB7C FAM20A LACC1 CCL1 UBXN10 EHHADH RAMP2 CEACAM1 NBPF14 BGN LGMN OTUB2 SLC16A10 RND1 GRAP JAK3 KCP LMNA ZNF568 TMEM163 PDE2A PNMA8B NT5DC2 DYSF SYCP2L NRCAM EMILIN2 P4HA2 HRH1 COLEC12 HK3 HBD IRAK4 VWA5A PRSS22 DBI CYP17A1 ADAM8 COMT ANGPT2 LAG3 APBA2 LY9 TLR3 CSF1 NPNT BTLA RGCC CMBL SSTR2 KLHL6 ARAP3 MFSD6 RAD54L ZNF559 TOP1MT USP2 SEMA4G HOXB4 NDFIP2 KANK4 ABCG2 TMEM45B TGM5 AFAP1 PXMP4 CSF2RA TXNRD2 PSD3 PPP2R3A ADCY10 DIXDC1 IGFBP2 TRPC1 MORC1 DAAM2 SLC16A2 PDE3B SPARC PDE3A RAI14 ZNF785 KIF26B DES FCGR2B CHIT1 TSPAN10 DCSTAMP OLIG2 TFPI MARCKSL1 FKBP10 COL23A1 FLRT3 MYO18B DIPK1A APOL3 TUBB4A TIGD4 FBN2 GPX3 HAMP SDC1 SLC15A1 JCHAIN TOGARAM2 TNF CBFA2T3 CD44 ETS1 SLC38A5 NDRG4 TNIK SMPD3 NMRK2 MCOLN3 AHRR PDGFRB PSTPIP1 ADCY4 ASB2 CHST7 PAPLN TEX14 CPNE7 SORBS1 SH3D19 AKAP17A CCL7 NCAM1 TDRD10 CAVIN1 C1orf115 RBP1 NT5E CST6 DENND2C RFX4 ABCC3 SLC6A16 FAT1 TCN2 EPN2 ADGRD1 ACYP2 PI16 ALDH1A1 CORO6 GBP4 IL1R1 ACOT4 NOD2 ERICH3 RASL11A TREM1 ACE STYXL2 POPDC3 HCAR3 GLT1D1 RASGRF1 TMEM140 PXN NRIP3 LOXL1 KEL HES2 SHROOM4 FRY RAG1 S1PR3 ATOH8 RAMP3 IRF4 ATP2B2 FAIM DSP LYZ TMEM8B CDH26 NYNRIN ABCB1 ALOX15B ZFP37 PTN SGCG QNG1 NLRC5 PAQR6 LSR NAV2 SLIT3 PRRG4 TDRD9 AVPI1 GPA33 C1S KCNJ5 FAT2 NUPR1 LANCL3 TNS2 RAPGEF3 MAPK13 TMEM176B PLVAP TNFRSF13C SLAMF6 IGDCC3 EFHC2 OSM ALPK3 GUCY1A2 TNFAIP6 EGFLAM SH3BP5 SLC28A3 ZNF382 CDCP1 NPAS2 TMEM176A FRZB DUSP4 PMFBP1 DGAT2 TOX2 OSBP2 GPR68 CLCN1 SNX20 CDC42EP1 PTGER2 KRT18 ANKRD55 MMP25 KANK1 SLC4A10 SH3PXD2B PHLDA3 ZNF248 IRS1 P2RY14 TINCR TNFSF9 PCBP3 ZNF880 PKP2 SPON1 TLDC2 UTS2 NKX3-2 SPNS2 TSPOAP1 LYPD1 HDGFL3 ADGRG3 SHC2 DNASE1L3 FPGT GRN CCL22 PIEZO2 DTX3 TRIM4 HPGD MYLK GLIPR2 ANGPTL2 SHE CCL20 CD163L1 TRAF1 TBC1D15 BIN1 TRPV2 DBN1 NDN TBX20 RXFP1 MAN1A1 IKZF3 ZFYVE9 CELSR1 MAMLD1 TTC39B XPNPEP2 PTPN13 FEZ1 SHC3 COX6A2 LAMB1 ANTXR1 ZXDA CENPK DBNDD1 CECR2 VNN2 TIAM2 PITPNM3 CLMP MSC GFOD1 MREG HOXA1 UTY GOLGA7B GPR55 KALRN PERP TNFAIP3 SLAMF9 CLEC4F RBP4 LTBP2 TIMP3 GAL MYL9 NTRK3 AUTS2 CEBPZOS ADGRE1 NRP2 PLTP COL11A1 OPTN CXCL1 LZTS1 MYO7A THBS3 ULBP2 PARD6G ANK3 STOX2 TNFSF8 PTPRM SLPI ELAPOR2 TNFSF18 GBP2 SLC5A3 PPIC GALNT12 RASGRP2 SMPDL3B CAMP HRK VWF CDK14 EBI3 TNFRSF11B CXCL6 RASD2 NCKAP1 FAS NHSL2 PCDHA4 PRR15 LAMP5 TUBB6 RETREG1 FN1 APOE RGS5 FHL2 BCL2A1 TJP3 SCIN CCL4 PLPP3 NEURL1B CLDN1 SLC18A2 TMEM266 THBS1 LAYN BCL3 PCOLCE2 DDIT4L PLEKHA7 ACTL8 OCSTAMP SH3RF2 ME3 CABP4 APOA1 DAPK2 GATA4 NPTXR ENO2 LIF SOCS3 TIPE3 FBXL2 SLCO4A1 PLAAT4 AP1M2 NFKBIZ CBR3 SAGE1 ADAM23 S100A12 FAM50B APLN LOXL4 DGKI CD22 ZNF799 CXCR5 ACKR3 BDKRB2 GDF15 CHRNA1 SNTB2 TCF21 MANSC1 INKA1 MMP8 EHD1 TVP23C FOXC1 SLC22A16 FAM149A TPRG1 SLAMF8 PARM1 P2RX1 TACSTD2 PCSK6 CNR2 CHI3L1 SUCNR1 ZNF283 CLMN FAM131B BMP7 CEP70 NOTCH2 IGFBP4 MARCO MTARC2 MAP1A CA2 CLEC12A PLCXD2 RAB36 ADARB1 LONRF3 IL3RA CACNA2D3 DPP4 APLP2 PTPN21 MYO5C RIPOR2 ISG20 ANPEP TNFRSF9 TUSC1 ANGPT4 PPP1R1A ADAM12 RET NES MYO1B SVIL CCL18 RHBDF1 ADD2 DHRS9 ADRA2B PRKAR2B RASAL1 COL4A6 DCHS1 PROM1 FRMD3 DNM3 CPB1 MNDA KCNH4 PLA2G4C FOLR1 HSH2D UGT2B17 MCEMP1 GRB10 WHRN EFNB2 DAB2IP GPD1 AHNAK2 FUT7 TTC39A NEB ANXA3 RGL3 CDKN2B WNT5B FPR1 FUT1 CD207 NID1 CYGB CTSK TP73 NRN1 GEM ARRDC5 AHNAK TNFRSF11A FSTL4 FNDC5 FZD4 HOMER3 OLIG1 CAPN2 CXCL8 SEMA3C GPC3 ZFP82 ZNF354C VCL AXIN2 CDHR1 CCDC68 BASP1 RYR1 RAMP1 ZNF704 AFAP1L1 ALG10B DLG5 ERAP2 MKRN3 SLITRK4 TMTC1 MGST1

Column: mmc4.xlsx-Sheet_1-Unnamed_1
Caption: We further characterized the TMEM106B, GRN, and DKO iMGs by proteomics (Figures 2A–2D; **Table S3**)  Table S3. Testing results for significant (FDR <0.05 & |Log2 FC| > 1) differentially expressed proteins from human iMG
Genes (34): ERO1B GCAT FPGT IFIT2 EBI3 PALM2AKAP2 FHL3 OPTN CSF2RA CCL20 PLPP3 CAAP1 CYGB NFKB2 EHD1 CHIT1 PNPO AVIL PRR15 EMB CD34 MFSD8 RTN4R FETUB TRAF3 CFB PUS7L IRAK1 TIFAB TRIM4 MNDA RAB6B IRAK3 GRN

Column: mmc5.xlsx-Sheet_1-Unnamed_1
Caption: Table S3, the expression profiles of biological replicates were reproducible within genotypes (Figure 2B; **Table S4**)  Table S4. Z-scores of expression values for significant (FDR <0.05 & |Log2 FC| > 1) differentially expressed proteins from human iMG
Genes (56): ERO1B AVIL EBI3 IRAK3 MNDA S100A8 OPTN CD34 ASMTL TMEM163 CCL20 ZNF519 ACCS FAM50B AKAP17A RTN4R IRAK1 IFIT2 GRN FUCA1 EMB CSF2RA CHIT1 NFKB2 TBC1D15 PALM2AKAP2 PNPO TSPAN10 CFB EHHADH EHD1 COLEC12 TMEM106B FHL3 RBP4 SGSH IL4I1 CYGB FETUB CHN2 PRR15 FPGT FCGR2B CTSO PRSS1 GEMIN7 PUS7L TRIM4 MFSD8 RAB6B PSTPIP1 CAAP1 TIFAB SLC2A6 TRAF3 GCAT

Column: mmc3.xlsx-batch-adjusted-Table_S2_Gene_changes_across_biological_replicates_of_iMG
Caption: the different genotypes showed reproducible expression profiles across their respective biological replicates (Figure 1B; **Table S2**)  Table S2. Z-scores of batch-adjusted and non-adjusted expression values for significant (FDR <0.05 & |Log2 FC| > 1) differentially expressed genes from human iMG
Genes (824): PLAAT4 SHC3 PITPNM3 COL6A3 PLPP3 PDE4D BGN CPNE7 TNFRSF9 TMEM176B RD3 PDE3A PYGL CBR3 ZXDA RAB13 TRHDE NPNT IGFL3 CD38 NEB RND1 REN TTC39B TNFAIP6 NYNRIN PDGFB LMNA GIMAP7 LAMP5 ZNF382 DLL4 AHRR DTX3 CD6 NFKBIZ SLAMF6 CENPK GOLGA7B SLITRK4 TLDC2 EHHADH EBI3 C1orf115 MPP7 OSBP2 RASL12 LIF CSF1 NT5E KCNH4 ENOX1 DCSTAMP FAM149A LTBP2 CDH1 RAI14 LGALSL SERINC2 FOLR1 FKBP10 PIEZO2 CACNA2D3 FHL2 BCL3 DDIT4L PDGFRB SPATA12 S100A16 VNN2 CELSR1 AFAP1L1 TNFRSF11B MYL9 DNM3 LY9 ZNF785 RGL3 TIAM2 CDHR1 ZNF726 TRIM55 CXCL6 RPS6KA2 CHRNA1 ITGA8 SLC17A7 TINCR CMBL GPC3 AHNAK2 ANKRD55 MMP8 ZBTB7C PHLDA3 PTPN13 THBS1 LAG3 PLTP XPNPEP2 SOCS3 HOXB4 EMP2 WWTR1 NRCAM PRTFDC1 CDK14 TLN2 GRB10 CCL4 CCL1 ASMTL SLC47A1 CXCL8 HAMP BIN1 TNFSF18 LRRC32 MKRN3 FEZ1 IRX6 UTS2 MYO7A ZNF506 NTRK3 TCN2 CLEC4F S1PR3 SYDE1 CDKN1C ZFP82 HK3 ZFP28 TXNRD2 SIRPB1 SCIN TNFRSF13C GEM BEAN1 SLC16A2 HOXA1 AFAP1 TNIK ULBP2 EMILIN1 CRIM1 PTGDR2 PLCE1 MEFV HPGD ICOSLG ZFP37 SLC38A1 ADTRP GFOD1 NDFIP2 VNN1 CLEC9A WHRN FCGR3A RYR1 ADAMTS15 TFPI OLIG2 GUCY1A2 COL16A1 SLC16A7 CLEC10A HRH1 S100A12 CAVIN1 BCAM PXYLP1 PLD6 CXCR5 PTPRS ZNF300 DCHS1 TMEM45A DLC1 APOL3 NEURL1B SLPI RTL5 MTARC1 SPARC SULF2 ZNF469 LYPD1 TBX20 LONRF3 ECM1 SAMD5 EPB41L1 GLIPR2 HSPB7 P2RY2 DBNDD1 KLHL6 TMEM106B TNFSF9 EGFLAM ALDH1A1 KCP FCER1A PPP2R3A P4HA2 ADCY4 CD22 TIMP3 FSTL4 IL3RA CNIH3 SHC2 ITGA3 BCL2A1 SH3RF3 COL11A1 SLC28A3 FNDC5 IL1R1 COL23A1 ZNF285 HDGFL3 PPP1R1A DBN1 CES1 MREG SLC46A2 DAPK2 RFX4 TRPV2 KCNN4 LYZ AOC1 SIX5 ARHGAP10 MAPK13 CHI3L1 EFHC2 ZNF77 JAK3 CYP17A1 ZNF829 CDCA7 CHST8 SLC18A2 CD7 TGM2 RAB36 ZNF354C ARHGAP44 OPTN RASGRF1 TOP1MT BCAR1 IL22RA2 KBTBD11 DBI FUT1 MYO1B PTPRM OLIG1 FRY TDRD3 ADAM12 AXIN2 FST FBXL2 ASB2 SLC2A6 JUP GREB1 SMAD3 CYP27A1 NES PUS7L LACC1 BMP7 ADGRD1 CCL7 STYXL2 CCN4 FAM131B ADRA2B ANPEP C1S TOGARAM2 CD163L1 ALK ADARB1 SLC15A1 TCF21 SEZ6L2 PTK7 MCOLN3 SLC4A10 GAL STK32C CST6 PDGFRA EMP1 STEAP3 FRZB ENTREP2 MSC ME3 TP53I11 HOMER3 POPDC3 ADORA2B PLA2G4C TMEM45B PAQR6 SNTB2 SYNE2 PERP PCSK6 CAMP NUPR1 CEACAM1 CYP19A1 DUSP4 ISG20 MLPH APBA2 NECTIN3 PDE3B DES ANK2 CAPN2 NLRP12 RET GRN IGDCC3 RAMP3 ZFYVE9 KANK1 NID2 ABCG2 ANXA6 RAMP1 ADAM8 CCDC68 CCL3 GABRA3 SPNS2 ACOT4 CLSTN3 TRIM54 CCL20 TUSC1 GRIP2 MMP10 ANXA3 ACSS3 ZBTB16 P2RX1 TBC1D15 BTLA GBP4 TFPI2 THSD4 TRPC1 NPAS2 CYP27B1 AMIGO2 TDRD9 ALKAL1 FPGT-TNNI3K PRRG4 OTUB2 LANCL3 CHMP4C PEG10 UBXN10 CHIT1 DHRS9 ADAM23 LZTS1 RHPN1 ACKR3 ANGPT2 ISM1 SGCG ERAP2 MNDA EMILIN2 ADD2 NDRG4 PARM1 PSD3 MANSC1 PHLDB1 GBP1 SLCO4A1 ETS1 F3 KALRN CYGB MAMLD1 UTY ACE CHRNA6 SPON1 TM4SF19 MAP1A TMEM71 MGST1 TNS2 RIPOR2 LTA4H CDCP1 MARCO TRDN PYHIN1 FBN2 CCL22 PXMP4 RAMP2 DIPK1A EDNRB TRIM4 ASAP2 CDS1 SH3PXD2B CPB1 SHROOM4 MEGF6 CHST7 NFE2L3 DNASE1L3 PTPN21 SLC22A16 NRP2 HCAR3 PRSS22 TNFSF14 KIF26B HSH2D NCKAP1 MOCOS TEK CEBPZOS FOXC1 CSF2RA NRIP3 ACTL8 GATA4 LINC02798 SSTR2 AHNAK APOE ALPK3 MAST4 IGFBP4 RBP7 MYO16 ADCY10 SLIT3 SELL CNR2 ITM2C PSTPIP1 FAS HP RASAL1 FXYD6 TEX14 RAB37 CCL18 TNFSF8 COL4A6 TMEM8B SMPDL3B KHDRBS3 ERICH3 RHBDF1 ENO2 TMEM140 KCNF1 RBP4 LSR CECR2 IL18R1 SMARCD3 NID1 TACSTD2 TRAF1 SNX20 ZNF528 CCDC80 SLC16A10 IGFBP2 RASD2 MRC1 SMIM3 LAMB1 AUTS2 DENND2C SORBS1 MORC1 ACOT1 KANK4 FLNA RAPGEF3 ABCB1 S100A8 CD207 IL2RA DOCK3 PLXNA2 PCBP3 GPA33 NLRC5 ASPHD1 PTGIR CDC42EP1 ATG9B TRPV4 GLT1D1 FCRLB PI16 NOD2 PLCXD2 NOTCH2 RGCC ANK3 FUT7 INAVA TP73 TNF ADAMTSL2 CD2 PRKAR2B OCSTAMP ALG10B SDC1 EFNB2 FAT1 RTN4R IL27RA CPM ZNF229 SALL4 PCDHA10 TUBB6 BASP1 AVPI1 TVP23C NMRK2 MCEMP1 MMP12 HRK ZNF331 RASL11A LYPD5 FPR1 RAG1 TDRD10 LAMB2 PKP2 TGM5 CLEC17A STOX2 TJP3 SMOC1 NPTXR NKX3-2 DPP4 KRT79 ATP1A2 NCAM1 ALOX15B ALS2CL KEL TREM1 ADCY1 PTGER2 SEMA3C PLEKHB1 HES2 COX6A2 HSPA1A ZNF880 INKA1 HAND1 NHSL2 IKZF3 ZNF132 COLEC12 CA2 RAB3D TMEM266 DSP GPR68 BMERB1 TUBB4A CD44 PLS3 EYA2 MARCKSL1 TSPOAP1 ZNF704 HBD CKAP4 ECE1 CLMP ALDH1A3 TPRG1 DGKI ANGPT4 ZNF559 APOA1 SLC4A8 TNFRSF11A PRTG NAV2 CDH11 GBP2 SUCNR1 WNT5B GCHFR ZNF248 SACK1G SLC5A3 ZNF568 SLC22A4 NEXMIF GPX3 PARD6G SVIL MYO5C RGS5 APLN ABCC3 PREX2 LOXL1 USP2 ACOT2 PCOLCE2 TMEM163 PTN ACOX2 THBS3 MYLK ZNF44 CXCL1 SEMA4G SLAMF9 ZNF799 KCNJ5 HCST ATP2B2 GUCY1A1 CLCN1 TMEM119 KIAA1671 SHISA2 CASP5 PMFBP1 GDF15 CEP70 P2RY14 DGAT2 TMPRSS4 MAN1A1 FAM20A CFD SHE GRAP JCHAIN HS3ST2 PAPLN GPD1 TMEM176A RXFP1 NECTIN4 DRAM1 NT5DC2 ZNF883 NTRK2 DIXDC1 SGMS2 DAAM2 ELAPOR2 MFSD6 S100A10 ZC3H12A BDKRB2 LDB2 DYSF IGSF3 TIE1 GPR55 SH3BP5 EPN2 LGMN ADGRG3 CD34 SLAMF8 PCDHA4 VCL FAM81A NDN LOXL4 SVEP1 CD109 PLEKHA7 PYGO1 JAML ZNF283 FAT2 TIGD4 EDA2R OSM TMTC1 SAGE1 MELTF FRMD3 IRF4 FLT1 PRR15 VWF PLAT AKAP17A PTPRF SYTL3 PPIC NPFFR1 CDH26 GALNT12 ATOH8 KRT18 ID1 QNG1 RETREG1 FAIM CORO6 ERC2 L1TD1 TOX2 PDE2A CLEC12A FLRT3 SIGLEC6 MEIOC RASGRP2 SMPD3 ACYP2 VWA5A SPATA18 FPGT DRAXIN SEMA3A FCGR2B DAB2IP MMP9 TSPAN10 FZD4 SLC38A5 OVOL1 GJB2 AP1M2 RBP1 IRAK4 RAD54L NRN1 ABLIM1 GPR143 LAYN SH3RF2 RNF144A P2RY10 CD1A PROM1 DLG5 CTSF ANTXR1 SH3D19 NBPF14 ARRDC5 ADAMTS10 CDKN2B DOCK6 TNFAIP3 GPR153 FN1 SYCP2L CTSK CABP4 MMP25 IL2RG LAMB3 PLVAP EHD1 CBFA2T3 DMD QPCT ANGPTL2 RNF207 PNMA8B ARAP3 MTARC2 COMT S100Z IRS1 MYO18B SDK1 TTC39A FAM50B MANSC4 CLMN CSTB PXN TLR3 ADGRE1 UGT2B17 APLP2 TIPE3 TEAD3 CLDN1 CP SLC6A16
